Source: Rummagene, which extracts columns of genes from supplementary tables. Genes are given as human symbols even where the study used another organism, and not in the table's order.

Genes (9): EIF4A2 RBFOX3 OLIG2 GFAP CD68 SF3A1 ACTB UBC GAPDH
Column: pone.0359643.s021.docx-0-Table_S1_Pre-optimised_TaqMan_assays_for_targeted_gene_expression_analysis_Life_Technologies_1

Paper: PMC13641707
